Paper: PMC12447338
Source: Rummagene, which extracts columns of genes from supplementary tables. Genes are given as human symbols even where the study used another organism, and not in the table's order.

Column: mmc1.pdf-0-Unnamed_0; mmc5.pdf-11-Unnamed_0
Genes (40): ACVRL1, ADGRF5, ANPEP, APLN, BCL6B, BMX, CAVIN2, CD34, CD93, CLDN5, CLEC14A, DIPK2B, EMCN, ERG, ESAM, FAM124B, GIMAP4, GIMAP6, GIMAP7, GIMAP8, GPR4, HHEX, ICAM2, IL33R, LAMA4, LYVE1, MFNG, MMP1, MMRN1, PECAM1, PTX3, RHOJ, ROBO4, SHE, SOX18, SRGN, STAB1, TAL1, TIE1, VWF

Column: mmc1.pdf-0-Unnamed_1; mmc5.pdf-11-Unnamed_1
Genes (41): ABI3, ADGRL4, ANGPT2, APOL3, BGN, CALCRL, CARD6, CLEC2B, CNRIP1, DOCK10, ECSCR, ENG, ESM1, EVA1C, FABP4, FAM107A, GIMAP1, GIMAP2, GNG11, HHIP, KDR, KLHL6, LAPTM5, LYL1, MMRN2, NOVA2, PALMD, PCDH12, PLVAP, PTPRB, S1PR1, SELP, SH2D3C, SOX17, TLR4, TM4SF1, TM4SF18, TMEM17, TNFAIP8, TNFSF10, ZEB1

Column: mmc1.pdf-0-Unnamed_2; mmc5.pdf-11-Unnamed_2
Genes (42): BMP6, CARD16, CDH5, CHST1, CLDN11, CLTRN, CXCL8, CXCR4, CYTL1, DLL4, FAM43A, FERMT3, FGD5, FLI1, FOXC2, GMFG, HCLS1, IFI44, IL33, INSYN2B, ITGB3, KLF2, LDB2, LGALS1, MGP, MYRIP, NOTCH4, NRN1, P4HA3, PDE4B, PDE7B, PIK3CG, RAC2, RASGRP1, RASIP1, SCARF1, SGIP1, SH3TC1, SLC35G1, SPAAR, TDRD10, TMEM25

Column: mmc1.pdf-0-Unnamed_3; mmc5.pdf-11-Unnamed_3
Genes (40): CCL2, CLEC1A, COX7A1, DDR2, DMTN, DOLK, EDN1, EFEMP1, GBP1, GBP2, HIC1, HOXD9, IL18R1, IL3RA, INKA1, KIAA1549, LGALS9, LRRC8C, MCTP1, MEF2C, MT2A, NAV3, NPR1, NT5E, PALD1, PCSK1, PKD1L1, PROCR, PTGDR, PTPRE, RAMP2, SH3RF3, STC1, STX11, SYNE3, TGFBR2, TM6SF1, UBA7, VIM, WSCD1

Column: mmc1.pdf-0-Unnamed_4; mmc5.pdf-11-Unnamed_4
Genes (38): A2M, AHNAK2, ALDH1A2, APOLD1, ARAP3, CUBN, ENTPD1, FAM124A, FOXF1, GIPC3, IFIT2, IL7R, ITGA5, KLF9, LPAR6, MEDAG, MTSS1, NALF1, NRG1, NRG3, PAPSS2, PCDH10, PLA2G4C, RFLNB, SLC17A9, SLC43A1, SORBS2, SSTR1, ST8SIA4, SYT11, TLE2, TLL1, TSPO, UAP1L1, ULBP2, USHBP1, VASH1, ZNF469

Column: mmc1.pdf-0-Unnamed_5; mmc5.pdf-11-Unnamed_5
Genes (35): ADCY4, ADGRA2, CCNA1, CDKN2C, CLDN14, DPYD, DYRK3, EBF1, ECE1, HOXD1, HRH1, HSD17B2, IFIT3, IL4I1, IL6R, ITGA11, LTBP2, MAMLD1, MSRB3, NID1, NOX4, NRIP3, OAF, PARP12, PGF, PLXND1, PMP22, RFTN2, SH3TC2, SP100, SPESP1, STEAP1, SYNM, TBXA2R, TEK

Column: mmc2.xlsx-Supp_Table_pca_loadings_Bulk_R-Column1
Genes (434): ACP5, ACSL6, ACSM3, ACSS3, ACTA2, ADAMTS19, ADD2, ADGRA2, ADGRE2, ADGRF1, ADGRV1, ADORA2B, ADRB1, AGTR2, AHNAK2, AK5, ALCAM, ALDH1A2, ANGPT1, APLN, APLNR, APOE, ARHGAP44, ARHGEF16, ARL17B, BDNF, BEX1, BGN, BMP10, BRINP1, BTNL9, C15orf62, C19orf33, C5AR2, CA2, CCDC160, CCDC3, CCDC68, CCDC8, CCDC9B, CCNA1, CD200, CD248, CD36, CDCP1, CDH10, CDH12, CDKN1A, CECR2, CEMIP, CFP, CHCHD2, CIDEB, CLDN1, CLDN11, CLEC4M, CLIP4, CLU, CMKLR1, CNNM1, COL12A1, COL15A1, COL1A1, COL1A2, COL25A1, COL3A1, COL6A2, COL6A3, COL8A1, CPM, CRHBP, CRISPLD1, CRYBG2, CSF3, CSMD3, CSPG4, CTSS, CTTNBP2, CX3CL1, CXCL1, CXCL8, CXCR4, CXXC4, CXXC5, CYFIP2, CYP1A1, CYP7B1, CYSLTR2, DAPK2, DCDC2, DENND2A, DEPTOR, DIO3, DIRAS3, DKK3, DLK1, DNAH5, DNAH8, DNAJA4, DNER, DNM3, DOCK2, DOK6, DSC2, DSG2, DSP, DTX4, EDA2R, EDNRB, EEIG2, EFNA5, EFS, ELFN1, EMB, EMID1, EMP2, ENPP2, EPB41L3, EPB41L4B, EPHX2, EPS8L2, EPSTI1, ERAP2, ERV3-1, ESRRB, EXOC3L2, FAM107A, FAM13C, FAM169A, FAM184A, FAM78A, FAT3, FGF2, FOLH1, FOXP2, FRMD5, FSTL5, FUT9, FXYD6, FZD10, GABRP, GAS1, GAS6, GATA4, GATA6, GBP4, GCHFR, GDF15, GDF7, GFPT2, GFRA1, GIMAP7, GIMAP8, GJA4, GJA5, GPC6, GPIHBP1, GPR141, GPR160, GPR85, GPRIN3, GPX3, GREB1, GREM1, GRIA1, GRIK2, GRIK4, GRIN3B, GUCY1A1, HAGHL, HAPLN1, HEPH, HEY2, HFE, HGF, HMCN1, HOXD9, HPGD, HPSE, HRH1, HSD11B1, HSD11B2, HSD17B2, HTR1B, HTR1D, HTR2B, IFI44L, IFI6, IFIT1, IGDCC3, IGF2, IL16, IL1B, IL33, IL33R, IL6, INPP4B, IQSEC3, IRAK3, ISM1, ITGA8, ITGA9, ITGB3, ITPKA, JPH1, KCNA6, KCNC4, KCNE3, KCNK17, KCNK3, KCNMA1, KCNN3, KCNS3, KIF26A, KL, KRT80, KSR2, KYNU, LAMA1, LAMC3, LAMP3, LHX6, LIN28A, LINGO1, LITAF, LOC124900476, LOC124901892, LOC124904708, LPAR3, LPAR4, LPL, LPXN, LRIG1, LRRC34, LRRC38, LRRC55, LRRC61, LRRTM4, LYPD1, MACROH2A2, MAF, MAFB, MAGEL2, MATN2, MCF2L, MEST, MET, MGLL, MMP1, MMP10, MMP9, MPL, MPPED1, MRC1, MSL3B, MT2A, MX1, MYEOV, MYO15B, MYO7A, MYRIP, NAALAD2, NAP1L2, NAPRT, NCAM1, NCKAP1L, NCKAP5, NDNF, NDRG2, NEFL, NEO1, NEXN, NGFR, NHS, NIBAN1, NINJ2, NIPSNAP3B, NKX2-3, NKX2-5, NLGN4X, NLRP2, NNAT, NOMO3, NOS3, NOTCH3, NPFFR2, NPR1, NPR3, NPTX1, NPTX2, NPY1R, NPY5R, NR3C2, NR4A3, NRG1, NRG3, NTM, NTN4, NTS, NYNRIN, OAS1, OAS2, OAS3, PAPLN, PAX8, PCDH9, PCDHA5, PCDHA6, PCDHB5, PCDHGA11, PCDHGA3, PCDHGA7, PCSK1, PCSK5, PCYT1B, PDE2A, PDK4, PEG3, PGF, PHETA2, PHEX, PHGDH, PHLDA3, PHYHD1, PITPNM3, PLCL1, PLVAP, PLXDC2, PLXNA4, PRDM8, PRKG1, PRND, PRRX1, PTCHD4, PTPRJ, PTX3, QNG1, RAB3B, RADIL, RAMP1, RAPGEF4, RASGRP2, RASL10A, RBP1, RCSD1, REEP1, RGMA, RIPK3, RIPOR2, RTL1, S100A6, SALL1, SAMD9L, SELE, SELENOP, SEMA3C, SEMA5A, SEMA6A, SERPINB2, SERPINE1, SERPING1, SGCG, SH2D2A, SH2D5, SLC16A6, SLC1A1, SLC25A43, SLC29A2, SLC2A14, SLC38A5, SLC40A1, SLC45A4, SLC4A4, SLC7A8, SLCO2B1, SLCO3A1, SLFN11, SMAD7, SOX6, SP5, SPATA18, SRGN, STAB2, STC2, STEAP3, STK32B, STMN2, STXBP5L, SULF1, SULT1A1, SYNGR1, SYTL2, TACR1, TFAP2C, TGFBI, TGFBR3, TGM3, THNSL2, THY1, TMEM100, TMEM156, TMEM273, TMT1A, TMTC1, TNFRSF1B, TNFSF18, TNS1, TPD52L1, TRIM22, TRIM55, TRIM71, TSPAN7, TTC39A, UNC5B, UST, VANGL2, VAT1L, VAV1, VGF, VWCE, WDR86, WNT9A, XKRX, ZFP3, ZIC4, ZNF208, ZNF395, ZNF558, ZNF676, ZNF703, ZNF717, ZNF804A, ZNF853, ZP3
